Paper: PMC9357191 (part 15 of 28)
Source: Rummagene, which extracts columns of genes from supplementary tables. Genes are given as human symbols even where the study used another organism, and not in the table's order.

Column: cir-22-0040_supplementary_tables_s1-s7_suppst1-7.xlsx-Supplementary_Table_S3-Unnamed_101
Caption: Click here for additional data file
Genes (508): CD55, ATP6V0E1, FBXO45, PGAM1, NSD3, DNAJB9, ANGPT1, PLEKHF1, F2RL3, SLC7A7, PPIF, FXN, PPA1, WSB1, KIF1C, MAP7D2, PTPMT1, CDH15, ZNF148, H2AC16, ZNF841, MOGS, MED18, PROP1, PPP1CC, MTX2, MXI1, CYP26A1, OASL, PURB, CCNDBP1, HACD3, TRPC4, MAP3K5, CFP, MBD2, CA1, DAB2, MRPS33, AHSP, TBC1D14, SAMM50, PARP16, CD27, MRPL30, MYH9, CP, NUMA1, MRPL1, CHMP5, RBP2, STAG1, GPR34, C11orf65, SLAMF8, SH2D1A, FANCD2, KCNH1, NUP133, SCD5, PITX2, ATP1A1, PTP4A3, RUVBL1, TLE4, TPP1, PCCA, OXCT1, NRAS, SLC22A17, SLC9A6, APOBEC3B, CLCN3, CDCA4, PHF13, UBE2E3, DEPDC1B, PLEKHO1, HEXB, NRSN2, MX1, STT3B, ATP5F1B, CENPK, DESI1, CCDC127, POLR2J, TTC27, CD28, SLF1, PSMC3IP, EVI2B, NIBAN1, PIGF, NUCB2, CCDC81, NDUFV2, PLOD2, WNK2, BECN1, DCAF6, DHCR24, RFXANK, BCAT1, QTRT1, SMC4, PHOSPHO1, OPRD1, PDLIM1, TCERG1, MSH4, TRIAP1, SNX10, CD2, STRBP, KLHL24, IRF9, PPP1R15A, C12orf56, CLRN3, CROT, TUFT1, RDH12, RAB31, CXCL2, SACK1H, AEBP1, USP14, ECSCR, E2F8, SLC29A2, RGL2, VPS33A, PAGE1, DDX28, RAP1A, SEMA6B, PQBP1, GTF2B, SPAG5, WDR5, STS, C3, PLPP4, KDM5B, NOC4L, TMEM185A, S100A10, HTRA2, TMEM170B, DTX2, S1PR1, RBFA, CD38, FYN, KIFBP, SLC25A15, FAM107B, TRAFD1, KCNK6, NCOA5, ARHGAP5, IFIH1, SH3TC2, RAB14, UBA7, COL1A2, REG1B, AKAP10, PAM, CTBP2, NFIC, PERP, TREX1, NDUFB6, BAX, LMF1, CD300LD, VWA8, RRAS2, SMIM12, GFM1, TAB2, NUDT1, RAE1, TM6SF1, CHEK1, SELENOP, CMTM5, PIK3IP1, MAP2K2, DAXX, TBX21, TSHR, WWOX, CNPY4, GCNT1, SERPINE1, TIMM9, ARRB1, RRBP1, RPL17, HEATR5A, DSE, PEF1, HSD11B1, GP1BB, FSTL3, MYL6, SLC25A13, GPD1L, BIRC6, MS4A7, JUN, TMEM256, ATXN1, IP6K1, CD109, PLSCR1, BDH1, CMBL, TLR5, RAB11FIP3, CLEC4G, HAX1, DOCK6, AIFM1, ATAD2B, MAP3K8, EXOC6B, ISG20, TM7SF3, DAP3, NFATC2, ENDOG, MRM1, EML4, CGGBP1, KLHL11, MYO1F, GADD45B, TSG101, MTMR6, ITPKB, P2RX2, FBXO7, PTCHD1, DPP8, STC2, PCID2, STK10, LRRN3, CDO1, UBTF, WFIKKN2, SAMSN1, TOB2, ARAP1, DRC10, SLC30A1, FAM131B, GMDS, METTL18, SRCAP, RASGEF1B, NIPBL, ZWINT, DYNLT2B, SOCS5, ZBTB24, NMI, FOXL1, EPCAM, DCTD, EVL, SLFN11, ELK3, NUP85, FAM8A1, VEZT, GALR1, ITPR2, CHRNB1, MLLT11, RCC2, FCRL3, AK5, KRT7, INSR, TTF2, IMMP1L, UBE2G2, RIPOR2, NMU, NKG7, CCPG1, TMCO1, CBY1, NDUFS6, RAB27B, PARP4, PDE4B, GSTM3, USP18, NAAA, CHST15, RASA2, CCL5, HRH4, ARFRP1, MKKS, GPR137B, PHC2, SUMO4, MBD4, TSPAN6, ITM2B, NLE1, LYST, RSBN1, COBLL1, NXPH1, SYF2, TSC2, CCDC181, SELENOH, PFKL, VASH2, BTBD8, COXFA4L3, CLEC3B, RELN, MSX1, CHD8, RPL5, MPHOSPH9, EPS15L1, TYSND1, CX3CR1, TSPAN4, DNAJB1, ADH5, RPE, TRAPPC10, FADS2, RAMP1, NPC2, C11orf91, TBL1X, LDHB, CDKN2B, PPP1R21, TTC7A, LARS2, ZNF260, NSMCE1, PHEX, TRIM13, PLEKHB2, GID4, C8G, DKKL1, TRAPPC12, GTSE1, PI4K2A, AFF4, GFI1, DDIT4, PPP1R15B, FAM86B2, NOTCH3, ITPR1, HMGN3, MAP4K5, INPP4A, CXCL10, INTS12, MYL6B, CAPN15, C7, BMPR2, C9orf78, MEGF6, NCOA4, KNOP1, GABARAPL1, C6orf62, NFS1, MSI2, WDFY2, C4A, UBE2O, SNX11, BICDL1, PINK1, FLVCR1, OLA1, NDUFAF2, ZFP90, IFIT1B, ARF6, USP27X, RASGRP1, TMEM115, KLF13, TRMO, BRWD3, PCGF3, RELCH, RAB29, RBBP4, FOXN2, LONP2, PRMT2, DZIP1, INPP1, RAI1, ACVRL1, AVPR1B, MN1, PHLDA3, GTF3C6, POLR2D, BAZ2B, GALNT10, KRT79, IER3, NDUFC1, GCNT2, VEGFD, CDC20, IL15, AP3S1, MSMO1, MCTP2, CABIN1, C1QC, PRIM1, NEFH, PGLYRP1, PCMTD2, CDH12, TRIB3, JAK2, PLAT, VPS11, METAP1D, NDUFAF5, STAU2, ALDH3B1, SLC28A2, ABCB10, TMA16, RORB, TSPYL4, TWF1, RPF1, VSIG10, RASGRP4, RASAL2, HMGB3, AICDA, ACAP1, PRKCA, DCAF11, PRMT1, SLC15A3, RALGAPA2, CCR7, SLC2A1, IFIT2, SACK1G, THOC3, PLD4, LAPTM4A, MS4A4A, GGA2, EPS8, EEPD1, TEF, FRAT2, PNPLA6, MXD1, SMS, AKAP9, RALB, EIF3G, COX7A1, QTGAL, S1PR5, AKT3, IPO4, SLC6A13, PNPO, DNAH3, POFUT1, ARHGAP31, CASP1, DNTT, RPS2, CALCA, BOLA3, CMTR1, KRT83, MIER1, GTF2I, N4BP1, OR11H1

Column: cir-22-0040_supplementary_tables_s1-s7_suppst1-7.xlsx-Supplementary_Table_S3-Unnamed_102
Caption: Click here for additional data file
Genes (487): SHMT1, TADA1, AARSD1, FYCO1, PLAA, IGF1R, EPHX2, NGRN, SOCS2, DBN1, CRYL1, SRGAP3, TTF1, HNRNPC, ACTC1, LCK, PNMA8B, WDR74, KLK6, GPI, GPR65, FAM162A, ZNF628, VEGFC, FHIP1B, SOAT2, IL10RB, ATP8A1, SRSF1, ZDHHC2, MTHFD1, RSU1, ITGB1, LILRA2, PIP4K2A, USE1, PPP3CC, KCNH1, NUDC, FGF18, ARID5B, TMX2, CLDN14, TRIM67, FANCM, SMAD3, ST3GAL4, GEMIN4, DZANK1, SPATA31C2, WRNIP1, SLTM, CCL4, VPS50, PSD3, KPNB1, NXF1, EPRS1, NFAM1, ZNRD2, RPS6KA3, LGALS4, ZNF454, VIM, STAB1, C19orf47, LRRC8C, SSR4, PLEKHG2, PTPN4, RRAS2, NR1D2, FAABTP, TBL1XR1, ILF2, ARFGAP2, CDH13, PALD1, LONP1, POLRMT, USP27X, RABGAP1, IKBKE, CRYGC, CNNM2, CDH3, RPL36A, TSPAN4, PHF10, CTDNEP1, VEGFA, USP13, ARFIP2, CUL4B, PTGS2, KCNA5, RNFT1, BET1, ZNF28, SLC4A5, CYP2S1, GABRR2, ALG10, REC114, DTNBP1, C9orf40, SLC6A5, YDJC, UBE2T, SLC4A9, OTUD7A, DISP2, GCDH, RPS2, POLR2H, ATP6V0E2, MRPS24, IKBKG, OLR1, EIF6, LIPA, ALDH2, NUDT19, EGR2, ARB2A, WDR83OS, BLVRB, RPS21, SH3BGR, LARS2, DHX35, BMP2K, ZBTB32, UBXN2B, UCKL1, GOLM1, PVALB, ATP5MF, APOBR, RPA3, USP32, KRT14, HTRA2, TYMS, CR1, PABPC4, SLC35E4, ZNF597, RAB43, CNPY1, ZNHIT1, ITPRIPL1, FCHO2, MYCBP2, LPXN, DNTT, CD1D, PITPNA, WDR46, PCF11, ABTB2, CISD1, TGM2, MCL1, PPP3R2, C2, MRPS14, KHDC4, SQLE, WEE1, MYO1F, MELK, CACNB3, ALDOA, TXNDC12, PPIH, CRLF3, SIPA1L1, TTC38, CLPB, COQ5, SLC26A3, SELL, CDH1, PARK7, RANBP3, IL6ST, UPB1, LCP1, PLA2G10, BAG2, ATP5IF1, ETS1, GAL3ST4, CSF3, SULT1C2, DUSP7, THOC2, CCK, GSDMD, FOXK1, COA6, MED13, TTLL3, DBI, CMPK2, SF3A3, TOX, KBTBD13, SFXN1, C1orf21, HOOK1, C3, SPTA1, PHF1, FLT3LG, ACOT7, SORL1, PRR13, PACRGL, ZNF692, ST8SIA6, PWP2, CLIC4, VOPP1, EMC3, GBP5, CD163, TCTA, SLC34A2, TSR2, CHRNE, UMOD, LUC7L3, SRL, HOXD10, CNEP1R1, ERGIC1, FHL2, ENKUR, MAML2, SLC6A12, TANC2, MPP2, ITGAM, DOCK1, DNAJC14, RFC2, SMC4, SEMA7A, GTF2IRD1, TENT5C, NOL4, SNW1, ALDH7A1, NKG7, SLC35E3, IER5L, ADD1, ITIH4, IDH3A, C17orf58, PDK1, PCTP, ADARB1, IRF7, KLRD1, CORO1C, TMEM204, CEBPZ, LYL1, TRIB2, PLXDC1, SYNRG, METRN, PCNA, MED12L, BORCS7, BEX3, FNDC4, CNR2, PIP4K2B, SRPK1, TALDO1, ZC3H12D, CCDC9B, SLC25A33, SGPP2, SHBG, IL7R, PRPS1, AMTN, KRT16, KPNA2, RPL26, CDC123, ITGAV, PKIA, PDE9A, RGS10, HACD3, VPS13D, PI4K2A, SPRY1, PLAC8, CYP7A1, S100A12, SH2D1A, DTX3L, ETV5, THEMIS2, CFAP20, PUS7L, RORA, DPP8, H2BC3, DNMT3B, VMA21, PSMB3, IFI27, R3HDM1, PLAG1, PLPP2, PRDM1, GUSB, RASA4, PTMS, C18orf21, S100A10, SWAP70, PER1, FBXW8, GAREM1, UBE2Z, KLF7, SMIM14, SDC1, SLC25A41, ZNF274, STIL, SLC39A6, VCAN, BLOC1S1, ADGRG3, CLU, POLR3F, JRKL, KMT2A, SHC1, RERE, SLFN13, TIMM17B, MYL11, IFITM1, MIMS1, SMNDC1, GTF2E1, TMEM38B, ENC1, BLCAP, TRAPPC12, MLH1, UHRF1, RPL27, DNAJA1, DGLUCY, UVRAG, FBXO30, NOL6, KLK8, C17orf100, CXCL3, PLSCR1, MAPKAPK2, CASP1, ORC1, PASK, TMEM141, MMP7, LGR5, LPCAT4, TCP11L2, GZMB, PRKCZ, SH3PXD2B, ZBTB20, ARL4C, BANP, IL27RA, PACSIN1, AMDHD1, TEX30, RPL31, ROCK1, BAK1, CDYL2, GINS1, UBE2A, ZP1, MACO1, CKAP5, ANGPTL6, TIAM1, RPL24, EIF4B, HMGN2, ZC3H12C, MAD2L1, ATP2B2, BCL6, IRF9, QTMAN, FAM234B, NPAT, GDAP1, SRCIN1, RPH3A, ATOX1, ZC3H13, SUGT1, OXTR, FURIN, TOPBP1, PRELID3A, SHOC2, CRTAM, TLR7, RACK1, ASXL1, CDHR5, SRA1, RNF44, RUNX2, VAC14, TMPRSS11D, EGFL6, GIMAP8, TMEM121, CCDC22, B4GALT6, ARHGEF18, KIAA0513, GPR162, DUSP2, CROT, PLBD1, LAMTOR1, ATF1, FTH1, RGL1, STAT5B, YTHDF1, CSF2RA, CERS3, RALGPS2, DOCK3, SGCB, SARDH, A4GNT, CMPK1, DUOX1, TMOD3, AHNAK2, USP21, PIK3R5, KLHL12, ZBTB10, GSDMC, SERPINB9, PHF11, SLC2A1, CD58, RP2, RIGI, CCDC126, AAAS, PTRH2, CTSD, MICU2, TIMP2, LGALS3, MCTP2, STMN1, KIF11, ABCA7, TMC5, PTPRM

Column: cir-22-0040_supplementary_tables_s1-s7_suppst1-7.xlsx-Supplementary_Table_S3-Unnamed_103
Caption: Click here for additional data file
Genes (502): RPL10, CLK4, SLC43A3, ISG20, GDPD1, WEE1, NDUFS2, FGF10, HYOU1, MAP3K14, AGPAT2, APPL1, PLD4, EGR2, NDUFAB1, RPAP2, PRKCD, SPATS2L, FTL, CD28, RARG, DDIT4L, PNPLA2, GSDMD, SDR39U1, THRSP, ADK, ADISSP, P4HTM, NPM3, STING1, HMGB2, WSB1, RSAD2, MRPL27, PLK3, GJD4, FBXO21, XPC, BLNK, TPMT, TMEM256, USP37, NIPA1, HAUS3, ELP3, SLC25A48, FANCA, HSDL2, DTNB, GAB2, C6orf118, KCTD9, ALOX15, MAGED2, CHI3L1, DDIT4, FAM89A, PNP, LIG1, EFCAB13, KLHDC1, USP22, RAB5B, ABCB9, TFPI, EPS15L1, TARDBP, MYB, DOCK7, CPQ, OXCT1, GYS1, CAPN2, BHLHA15, GDAP2, FASLG, CACNA2D3, ABL2, WDR41, SLC25A29, OPN4, DNPH1, SERPINE1, RAD51AP1, GIPC3, IQGAP2, FOS, RABAC1, TACC3, GLRX3, OAS2, GSAP, NECAP2, GYG1, COMMD4, PAK6, TRIM63, HLA-G, GNG2, TNNT2, PNMA3, STX2, MYL4, ARID5B, CSNK2B, AK4, LEO1, TSPAN14, MRPS28, SALL1, RUVBL1, RNASE3, NBEAL2, DHX34, IDNK, MAP1LC3B, CDHR5, FLT4, TRIP10, GK5, POLR1B, GPR15, AGPAT1, ELAC2, UBE2N, COQ8A, TENT5C, MGST2, PNPO, CCL5, SLC7A1, SATB1, GNPAT, TRMT2A, PPP1R12B, SLC17A5, DNAH1, NEDD8, SIPA1L1, FSD1, CDH1, USP33, COL14A1, ITSN2, SPG7, SOCS7, KCNJ8, HOXA1, PKP4, STAT3, SLPI, IFNG, SEPHS1, PPIL1, NCOA4, DNMT3B, BCL2L11, TGFBR1, OTOR, TATDN1, EHD3, IL7R, PPEF2, NOL3, NOP56, N4BP1, ZYX, EEPD1, XPOT, UBXN11, HINFP, ELL2, CMSS1, RBBP6, BEX1, HYCC1, KLF4, PPARGC1B, GON4L, DYNLL2, SYN1, DNAAF10, MAGI3, CMTM8, MFHAS1, TIMP3, C19orf38, CPD, HDAC7, PARP8, CHMP2A, AQR, PCYT1A, IL27RA, RFC1, ZBTB20, FAM219B, AIMP1, CCND2, PLP2, IFT81, IL1A, BACH2, KATNAL2, SDHB, NOTCH1, IFI27L2, ZNF280B, MYO16, MOB4, XTBD1, BAG1, BAZ1A, GNL3L, MTSS1, GALR2, TMEM243, FYB1, TMEM59, HK2, AACS, WRNIP1, ARL1, ATP1A3, CRELD1, MEF2D, GSTO1, DHX29, SAR1B, PRC1, CISD2, TMEM131L, GALK1, SLC20A2, PSMB10, CXXC5, AP1G2, NOAZFP, SIRAL2, PKP3, IGFLR1, GK, FOSL2, FTH1, NOP16, BHLHE40, CDH15, TMEM126A, TNFRSF9, MAN1A1, S100A4, STAT5A, CDK20, PXK, ERMAP, SDHAF1, G6PC3, LIN9, OSBPL3, TMEM150C, FAABTP, FAM78A, IL12B, RIGI, SIRPB1, CSTB, CNTN2, MRPL9, MAP7, SUCLG2, BCL2, CD207, HOXB1, CAMKK1, CLIP2, ASAP1, DERA, FSTL1, TM7SF3, RNF126, MPO, CCDC77, CD27, FABP5, IL4R, UPF2, CXCL8, ANXA2, MBTD1, SNRPD2, BAAT, CSNK1D, KCNAB1, RAB11FIP2, SLC38A1, SORD, NPAT, PKN2, RFTN1, SAE1, KCNMA1, IFITM3, GTF2IRD1, AAR2, CPSF4, PAK2, MT1E, NLRC5, DESI1, CDK2, UNC13D, SEMA3C, FOXJ3, TNFRSF11A, PYROXD1, MAF1, LMF2, TMEM71, OTUD6B, BCAR1, MELK, PHF19, TFEB, SELENOM, DALRD3, TRAF1, PDSS1, ANXA4, KIF5C, ABCA1, ATP13A2, YPEL3, BHLHE23, IRF6, SHC1, PRKCI, POLR3D, COQ8B, SMARCA2, PAX5, GOT2, SLC4A3, ORC1, CDK11B, RPL27A, IL2RA, NBEA, FARSA, NELFCD, SHFL, RAB4A, TBC1D2B, PTPN2, LRRC8A, GALK2, COX5A, RAPGEF5, ATP2B4, HAAO, MAN1C1, FANCM, PRP4K, CLCN4, MMP3, CD79A, RASL11A, NARS1, SLC16A8, SH2D1A, C1QBP, NGB, EIF1AD, PHF21A, NELFB, SLC4A7, APEH, BDKRB1, XAF1, ITGA4, SLBP, EIF2AK3, ACKR3, NINJ2, RETREG1, SPRED2, POU6F1, RUFY3, MGME1, PLEK, FAM53C, TBC1D10C, PTCD2, AS3MT, NRDC, AP3M1, LUC7L3, PPT1, HINT3, RPN2, GOLPH3, EML5, CYP1B1, INPP1, NCLN, CAMSAP1, PLS1, RMND1, DDX20, PGM3, TOMM70, SLC15A2, SLX4, UNC93B1, WDR44, TNKS, STK11IP, CBFB, CYB561, MPPE1, ACVR1B, ZFAND3, MSRB1, SRRD, RC3H2, SLC25A45, CXCR2, MACO1, OBI1, PKIA, PRKAR2A, PTPRJ, CDK5RAP2, MCM5, MYCBPAP, ST13, TMEM81, MCOLN2, SAMSN1, CERCAM, MGARP, PRKG2, CALHM6, ATL2, NR4A3, FAU, ZNF292, REPS2, C11orf16, TENM1, JPT1, GSX1, PABIR2, ATG16L1, WDR75, PRKDC, THBS3, TRIM59, CLDN8, STK3, CLEC16A, FKBP11, CLPS, PITPNC1, HOOK2, MDN1, BMP1, NFE2, PEA15, DUSP18, H1-4, NUDC, SREBF1, SCN2B, CKAP2, LAP3, CKLF, ALDH7A1, RAE1, TAPBPL, PSMD13, HSPA5, SLC44A2, PKIG, ATXN7L3B, EIF6, PDSS2, UTP4, SAMTOR, GFUS, FZD9, RNF26, GNPDA1, VDR, GZMB, SFT2D2, MTCH1, MST1, CACNA1C, CACTIN, TTN, UBAC1

Column: cir-22-0040_supplementary_tables_s1-s7_suppst1-7.xlsx-Supplementary_Table_S3-Unnamed_104
Caption: Click here for additional data file
Genes (498): ALS2CL, EFHD2, RERE, ERBIN, STMN1, GPATCH2, RAP1B, VIPR1, NFATC3, MYO6, MAPK12, HSPB8, IRAG2, TAF1A, CUL1, CCDC88C, SLC10A7, RAB18, SLC43A2, PIGU, PCNT, DPP3, PIGF, CC2D1A, USP46, SUCLG1, NOL7, S1PR2, TBC1D10B, ANXA1, ELP3, NPC1L1, ALOX5AP, PTGIR, LITAF, PFN2, PLP2, PLSCR1, PPM1L, NTN5, NUCB2, MGAT1, ESYT1, BBS1, PRPS1, EDN2, RGS11, SEL1L, MTFP1, AARS1, MAN1A1, HSPE1, ACAP1, OMP, ACSBG1, SQLE, LIMD2, PRKRA, KCNK10, SQSTM1, UBXN2B, VPS26B, PMEPA1, DIP2B, GPR171, ARL2, AEBP1, PRSS58, RUNDC3B, EVL, CACNB4, NOS2, XBP1, SLC1A3, MCM3, CCDC77, MAN1C1, PPP5C, MSMO1, MROH1, SNX2, NR1D2, INPP5A, MGRN1, SESN2, AIP, RAPGEF3, ANKRD33, ASAH1, GP5, PTER, USP28, NUSAP1, GART, CTRC, BHLHE40, KIF16B, CBX5, SRFBP1, ISG20, CXCL17, SPPL3, SIRPG, LMTK1, PACC1, PKD1, KIF5B, CLTB, PAX1, SNX10, RNASE2, GIMAP1, ZXDB, BCL2, TMEM126B, SH3PXD2A, BRWD1, CCS, EML5, JARID2, ZNF827, ZNF292, SLC48A1, P2RY10, ANAPC16, MRPS18A, RETREG3, THYN1, MAF, NETO1, PLA1A, NOP9, PITPNA, TAF13, AP5S1, COMTD1, ATF3, FOXN4, ACTN1, PDGFB, HMGB3, ERO1B, PNKD, INSYN2A, SIAH1, ALG6, SLC10A6, KCTD12, ECI1, MTR, CD3D, CEACAM1, IGF1R, SDSL, EMP1, INPP5D, IFI6, EXO1, APOBEC3G, SLC1A5, POSTN, SEPHS2, SF1, NPR1, AHR, CCL23, PCCB, COQ6, CYP2R1, TBC1D4, TPI1, ARF6, FUCA1, EXOC2, PML, NSMCE1, HSPA6, DAP, ATMIN, CHRNA9, TUBG1, CLIC1, AOPEP, ATP6V1E1, SMG1, ONECUT3, ZNF195, UBASH3B, MT1E, FASTKD5, PPP1R21, CNTNAP2, GPD2, BBS10, VPS16, EFCAB5, PPM1D, PTP4A1, TRIM38, DDX39B, PRKCQ, CA2, LEF1, NRAS, ADAMTSL5, BTBD10, CA13, SPG7, AKAP13, TRIM56, COG7, EMC2, PHF21A, CDX2, SHISAL2B, SNX12, GRAP, HMGA1, SKAP2, LMAN2, CHID1, ENTREP3, RASGEF1B, PTGR1, SERPINB2, GATM, TGFA, GMNN, CDKN2B, PALM2AKAP2, NUDT1, R3HDM1, RIOK3, BUB1, PIM1, NUP54, PSMC2, PATE1, PISD, SLC10A3, ZBP1, HCFC2, CLPB, ERCC1, VAMP2, CDK5RAP1, MAP7, CSN3, FZD4, SRSF5, DHCR24, KPRP, GADD45GIP1, ID3, SLC2A4RG, JAM2, KCTD1, HEXB, LHX2, PITX3, ANTXR1, EEF2, HPN, SMPDL3B, HDC, KBTBD7, HOXD12, PDXK, PPP4R3A, MSC, DHX15, PIM3, TRIM44, RASD1, C5orf52, RORC, RAB31, SULT1E1, MSL1, SLC37A2, RNF26, KCNA3, USP3, ZCCHC13, MMS22L, OTOG, BRAP, SLC25A3, APPL1, PLEKHO2, STX10, SELENOO, MYOM2, DCAF6, IFFO1, PILRB, ATP5PF, ACAT2, NDUFA1, TMEM183A, AFP, CLEC5A, ACOT13, SOAT1, AP1S1, SERTAD2, DCK, EOMES, ADAM19, ANKRD44, NSA2, CUTA, SLC2A5, PXYLP1, ARHGEF7, CTPS1, HADHA, EXT1, FFAR2, ETFB, FGL2, MAPRE2, CCL4, ETV4, CCR7, IL10RA, PTGER2, NPY5R, RAB8A, PRELID1, SEC13, EPSTI1, CALHM6, DGLUCY, RHOA, PRTN3, HSD17B10, CHEK1, EIF3C, PRMT2, VEZF1, KCTD9, SKIC2, THBS3, DEPDC1B, CMTR1, ZNF692, DDIAS, NEDD1, SULT2B1, TMC6, LOC728392, SLA, IL18R1, AGTPBP1, FEZ2, SLC25A11, CA6, ROMO1, MGAT4A, PROS1, HOPX, SSR3, NCK2, CRIPT, GADD45B, MED15, NDUFS4, SPRED2, GBF1, PATL2, HOXC10, CYP26B1, SCARF1, KCNC2, ESYT2, MINDY1, CFL2, FHIP2B, KCNG2, REX1BD, RRP12, EIF3H, RASGEF1A, IFIT2, DPPA5, CKS1B, ORM2, ADAM22, ROPN1, CD3G, IPPK, ADH1C, STK33, GDF9, IRF7, RTN3, IL1A, PCYOX1, HLA-A, ZFAND6, MFSD6, ADAP1, MSRB1, RPGR, GLS2, GPR18, PCDHGA10, EZH2, GSAP, SPTBN2, PRCP, GTF3C2, DHRS1, NPL, AGTRAP, VAV3, ADSS1, PLK3, MPPE1, CALU, NQO1, TRAF3IP3, PLXNC1, HPCAL1, NKIRAS2, MFGE8, BNIP3, MLPH, HIF1A, MAFF, OVGP1, IER5, GRK3, FCGBP, RPL3L, TBCEL, MX1, PARP1, TOX, WNT11, CCDC120, ADRB2, GLB1, FBXO5, BCL2A1, POLR3F, PLEKHD1, MGP, VWF, SERPINB4, SNF8, LGALS9B, LAMB4, CD274, UGDH, STK32A, CORO1C, SLAMF7, BHLHE22, ZBTB42, PSMD12, WWP1, POLA1, AGAP3, EFCAB11, TBC1D8, POLR1B, NRN1, ADGRG5, HK1, ATRX, DXO, TIMD4, WTAP, SLFN12L, MCEMP1, EIF5B, TWIST1, TOR1AIP2, DYNLT2B, IL21R, NAAA, C12orf75, SORT1, LUZP1, PTGER4, EIF4A1, UBA6, COL10A1, TFAP2E, SYNGR1, SESN1, SLC25A37, PDK1, WDR47, RAB17, FIMP1

Column: cir-22-0040_supplementary_tables_s1-s7_suppst1-7.xlsx-Supplementary_Table_S3-Unnamed_105
Caption: Click here for additional data file
Genes (488): RDH10, PPIL1, SP140L, UBA5, PTOV1, ATOSB, ADCY8, OMA1, CEACAM19, RRM2, PGBD5, GSTT1, KIFAP3, DBI, IRGM, KCNN1, GRM2, TM9SF1, DNAJB4, ARL3, CDC16, ICAM1, OR51E1, RNF144A, NME8, TMEM270, SAYSD1, CD83, C6orf62, CYB5B, GUCY2C, GRWD1, C11orf16, MGAT2, PDE2A, SNAP23, OR51B2, MGLL, SLC17A6, CNOT6L, CLDN4, LIMS1, JARID2, RPL38, IKZF2, TMEM230, SPDEF, IGSF8, HNRNPUL2, TUFT1, JUN, PARP1, CXCR5, MEIG1, COPZ2, ARVCF, SAMD9L, COL6A6, RFX3, MRPS12, WDR59, DTNA, POLK, DNAJA4, HP, NFAM1, PHETA1, SLC1A4, PIK3AP1, FCAR, FKBP2, THBS4, TACSTD2, CORO2A, TMEM131L, CCR5, TOMM70, BCAR3, MED28, LENG8, THRA, PCK2, NEXN, RNF149, CISD2, HNRNPAB, TRMT11, KRT15, SHPK, USP18, IL12B, FLT1, DSCC1, PEX10, MSRB2, HNRNPA1, RLIM, KLRG1, KIF2C, SLC30A5, PRPS1, SPSB2, B3GNT8, ELOVL6, TRMT10C, DUSP5, WIPF2, ACTB, EXOSC5, DPF2, FOSB, MAGED1, MAP4K4, DBNDD2, CSF1R, TSLIG2, EDF1, CKS1B, RMDN2, LRRC39, MRTO4, KANSL2, BUB3, PIWIL1, ABHD14B, MAP3K14, ZNF285, TNFRSF4, HAUS3, SOCS1, UBE2B, ZNF490, SMIM5, TMCC1, TBX20, CYP11A1, TRAM1, TSC22D1, MYO10, CMTM8, FAM193B, SRF, CHRNA9, SNRPG, GIMAP4, ENPP1, SPAG5, CCT5, CXCL17, GABPB1, ZDHHC14, ALAS2, PPP2R5A, DPYD, NUDT17, KRIT1, CYP2B6, ZBED4, BNIP1, DIO2, PSMD14, CYP4V2, FOXJ1, HOMEZ, GIMAP7, PMEPA1, OLA1, CD79B, ATAD5, MFN1, RUNX3, TCF19, STAP1, GAGE4, CELSR1, FOXD4L1, ST8SIA2, PHRF1, CCR7, CKMT1B, BCL2A1, SPOUT1, MAGI3, HLA-DOB, NGDN, RIPOR2, MUC20, AKIP1, PIF1, DZIP3, ACTG2, SLC4A1AP, CAPN11, ECI1, TOP2A, HDAC2, NEK2, KDM4A, H2AC15, FHIT, FBXO21, RPS16, RPS18, APOBR, ANAPC13, AHCY, MYO1E, ZNF721, GZMA, ERCC5, UQCR10, CDX4, C1QBP, MSL2, TACC1, KRTAP4-3, KIAA1549, LEF1, S100A13, PCLO, IFITM2, CLIP1, SF3A1, KLHL36, SMAD7, ATXN10, MZT2B, CACNA2D2, GLRX, SSBP2, GCN1, SSPN, RUNDC3B, HS6ST1, TIMM13, RFC1, SNX10, ATP8B2, SLC7A1, UBE2M, P2RY13, CORO6, PTK2B, GINS1, PSTPIP1, ST8SIA5, NRAS, TTC39C, MRPL32, FKBP10, DDIT4, CAMKK2, VAV2, THRB, UBALD2, CPLANE1, CABLES1, SLC49A4, GPR68, GLRX3, CCL4, TNFSF14, SP4, NXPE4, ZSWIM4, USP2, TRIB2, SFT2D1, MBD3, HOMER1, NFKBIE, STK32A, GBF1, ELMO1, CNPY2, BIRC2, SYPL1, HLA-B, FCHSD2, FCGR1A, RAP1GAP2, TUBA1A, FCN1, NT5C3B, RBL1, GSTCD, JMY, MYC, LRIG1, IFNGR2, ATP5MG, MEA1, STK26, GAA, COX10, LAT, KCTD11, CYP4A11, IFIT3, NREP, NUP160, SNUPN, SLC39A7, RUVBL1, CYFIP2, STK38, UCHL3, KIF22, SSC4D, TBL1X, CNOT1, RPAP1, NOP2, ZNF583, ENTPD1, GRN, KCNK4, NANS, SUPT4H1, UTP3, PNMA8A, RNASEH2C, NUP43, CHI3L2, ANKRD29, SAXO1, TBC1D9B, MBOAT1, KCNMB3, SLX9, ACOT13, PDE9A, ANKRA2, GPR155, VDR, PRR13, CXXC5, PHF21A, GPR150, TAS1R2, METTL13, XPOT, VPS37A, SH2D1A, HCST, LRPPRC, MCM3, HSPA12B, MXRA7, BRWD3, WDR55, CFAP96, ZMYND11, IPPK, PARP9, FRRS1, TMEM176B, NDUFS1, NUDT3, PLPP3, FNBP1L, SKIL, TRAF6, ANKHD1, EHBP1L1, TMEM184C, APOL3, PTPN11, MAPK7, PIAS3, SET, STAU2, TGFBR1, SMAD4, TTC9, NID1, PHYH, SMARCA4, FBXO11, IKBKE, RAB1B, MXD4, IFITM1, ATP2C1, KCNJ12, EGR1, ARHGEF5, ERLIN2, NSMCE1, GNMT, GPR34, ANKRD13D, HLA-DQA1, MORF4L2, RFLNA, CANT1, HLA-DPB1, G6PD, SLC2A8, EIF4E, ZHX1, PRKCSH, PDS5B, PLEKHA2, LRRC49, ANGPTL6, ATRN, CYB5A, RCBTB2, SARAF, MTNR1A, SESN1, CCNDBP1, ZPR1, MAP7, LRRC57, CAV2, RPS6, MAP4K3, ME3, KLRD1, ZNF384, SLC41A1, ITGA6, TMEM106C, MPND, ARFIP1, ALDH8A1, LIG1, CRIP1, ABCA1, MTRR, PPM1J, SNRNP27, TSLIG1, RHBDF2, CAPG, PHLPP1, CD3D, CASP4, C5orf34, ZC2HC1C, CYBB, PSME2, ATG14, KRT10, SPICE1, GPC1, TAOK3, IBTK, GNG3, RECK, DNAAF4, PEA15, KCTD1, MKRN1, HOXB9, POU2AF1, ZNF205, BOP1, CYRIA, CSNK1E, HIKESHI, DRC1, SLC25A38, IFIT1, DNPH1, IRS2, VCL, TANC1, CLNK, EIF2AK4, NCOR2, SMPDL3A, SMDT1, TM9SF2, POLA1, CTNNBIP1, EPB41L1, CDKN2B, ZZZ3, GNE, CD99, MATK, GPR87, DDX60, TBL2, PICALM

Column: cir-22-0040_supplementary_tables_s1-s7_suppst1-7.xlsx-Supplementary_Table_S3-Unnamed_106
Caption: Click here for additional data file
Genes (496): AHCYL2, ZNF195, ZEB1, RNF141, FKTN, HGF, DDIT4, NUP85, GM2A, ADRA1A, PPM1F, AVL9, GINM1, KDM3A, FAM13A, XKR8, HMOX1, COL5A2, STK40, ABRA, N4BP3, CHCHD7, BMP6, PRKCD, POLD4, ADAMTS2, GAL3ST4, HIF1A, SLC25A4, CIRBP, GDE1, ANKRD13D, EBF1, SHLD2, TGFB1, CNOT6L, ENPEP, MLX, ADIPOR1, PIGV, RBM43, KIF22, HK2, TWSG1, LYN, SLC25A46, RNF114, MRS2, CAPG, SMG1, IL4R, FIGNL1, TARDBP, IFIT3, UBAC1, MT1B, PLD4, SYP, PTPN9, SLC11A1, STOML2, RDH13, HSD17B8, PPP1R21, CYBC1, CSNK2A1, FKBP2, LAMP1, VAMP8, SKI, DTX3, PPP1R13B, MCOLN1, IRF2BPL, HSF2, NDUFA5, RRM2, ACOT9, KLHL35, F11, GPD1L, LIN7A, KTN1, PLVAP, CACYBP, ZNF830, SLC7A3, STX11, ITM2A, SNRNP25, SIPA1L1, KCNJ6, ADK, SLC15A4, TUBA1A, NDRG2, KIF23, ARL4A, PLEKHO1, CD40, SIRT7, FAM193B, SPHK1, RAB27A, GORASP1, DCPS, XRCC6, USP10, MRPL37, OTUD1, CXXC5, APOBEC3B, AMPD2, ZCCHC8, SOCS3, HINFP, ELF3, ITGB7, SV2B, TSPAN32, GUCY2D, ACTN4, CMC2, PPP1R14B, NUDCD2, TPMT, MCUR1, COL4A6, NAA20, PITX1, ETFDH, LY86, SMARCE1, PRELID3A, MAP9, ECPAS, OS9, ARMC1, WDR13, GIMAP4, PGR, OLA1, BFSP2, MEAF6, DUSP16, CCL7, PLEK2, NCOA7, OSM, MYCBP, KIT, CLEC11A, ADAM28, HPGDS, STAT5A, SIDT2, GIMAP6, CYB5A, PLAUR, METTL5, SERTAD3, IFNGR1, TCP10L, TINF2, HPGD, ACTL10, WNT11, CYP2C8, BCL11A, ACAP2, TXK, NETO1, RPL36, EDARADD, HLA-DQA1, PTK7, DDB1, GRAMD2B, RPL11, PRDX3, PTPN11, AMN, FAM149A, DUSP12, FAM234A, SPRED1, GP1BB, FABP5, TNNT3, NTNG1, BIRC3, KIF3B, TNNT2, VAMP4, IFIH1, AFP, ITPR1, LAG3, SCAF4, WSB1, NXF2, NHP2, CDC42EP2, SNRPB, TAF11, TGFA, SLC39A4, SLF1, ATP6V0D1, CLCF1, SLC22A1, ZIC2, BTC, BRIP1, SCD, PTS, VASH1, ENTPD4, UBE2Q2, IL2RB, FCGR2A, ZC3H12D, REG3A, EGR1, PTH, DUOX1, CLHC1, TMEM151A, TRPC6, PRDM1, PLAC8, SMAP1, DDX18, RCC2, ARHGEF25, TIPARP, UCP2, PRKD3, RNF144A, LIG1, ABCD1, OPTC, RPS26, CMTM3, MAGI3, NCAPD2, SDC4, DLL1, CFAP126, DAG1, ERF, CYFIP1, YBX3, WLS, C11orf24, CHST15, GNGT1, CST7, GCLM, MRPL42, VAPA, BNIP1, ZMYM2, FBXO34, C9orf152, ERH, GAS2L3, SOX9, STMN2, SYNE1, SLC2A3, PLCZ1, OR11H1, ARPC4, PLCXD3, IL10RA, PEX11A, RPL4, JAK1, TOP2A, EGR2, ELMOD3, CELF6, STAT2, EXOC2, ENG, ASNSD1, RAP2B, GNGT2, PTDSS2, FUCA1, ENKD1, PLCB4, EZH1, SDF4, P2RY6, DLX1, KPNA2, CD1E, PIGC, TECTA, HRH1, ENTPD1, SLC11A2, EMC6, ASPH, LBH, INKA2, LAIR1, OSBPL5, HTT, CCDC43, APOA2, STK25, RAPGEF4, OR1C1, EHF, GCC1, PYCARD, ELOA, FGD2, ZBTB42, ADRA1D, OVCA2, TBC1D14, SGMS1, SLC1A2, ZBTB2, RAB28, CCND3, MTF2, GNPTAB, LRIG1, EMC8, SLC44A1, TMEM63A, PIK3CD, GRAMD1B, TACR1, MBD1, BRWD1, GOLM1, ERO1B, SLN, NUDCD1, DHX32, SYNGR3, BARD1, ZNF496, IRF3, PPP4R2, BLMH, INPP5B, CLEC6A, CACNA1D, SNRPA1, ATF3, TGFB3, SRI, MRFAP1L1, TM2D1, KLHDC10, SAMD12, EVL, TGS1, CYP2J2, MRPL17, LYSMD2, C16orf89, POP1, VSIG1, SH3GL1, EPM2A, SLC35F3, VAMP5, VCAM1, UMODL1, SBDS, FCRL5, DNAJC10, SEC23A, ZFY, VKORC1, EGFL6, CD177, ATP6V0C, FAM89B, IFI44L, PPARA, SLC17A3, CEMIP2, SPPL2B, PPL, TMEM179B, GAN, SCNN1A, DNMT1, ARHGEF2, C17orf75, CHMP7, TMEM9, UPP1, KLK14, COL7A1, ATP10D, HGSNAT, ZNF841, PSMD3, GLTP, SYTL3, GPR19, CLTB, PRDM5, DUSP10, DCAF8, FLII, EVI2A, MRPS10, KCNA3, CD81, CTSD, RASSF3, POLR2K, NDUFA2, EEIG1, GIPC2, GNS, OLFML3, KDM5C, ZNF655, ING1, RLN1, MED17, RIMS3, GRIPAP1, CD226, RGS14, TRIM33, CCND2, MAL, RPGR, SLC6A12, AARD, GNA13, FRMD6, LPAR6, CDC5L, OSTF1, TUBA1B, RCVRN, ACTA1, MRPL13, RAMP1, SSPN, RUNX1, RASA3, CTSZ, ARHGAP19, ARL5A, TUBB4B, PLS3, PC, SSBP2, TOX2, CCNA2, CRK, PEPD, ACOT7, THBS4, PSMA3, PPP1R37, NUP42, USP38, POMP, KITLG, TRAF5, TIGIT, PIGX, MMP20, TRIP4, CKS1B, MPC2, TBXA2R, NUP107, CAMKV, SH3GL3, PSME4, SATB1, CEP250, NAV2, USP39, MAPK12, KAT2B, CXCL3, TALDO1, NFKBID

Column: cir-22-0040_supplementary_tables_s1-s7_suppst1-7.xlsx-Supplementary_Table_S3-Unnamed_107
Caption: Click here for additional data file
Genes (498): NUP93, RNF123, JMJD1C, PCDHB3, TRIM21, IL6ST, PLA2G4F, TMEM203, TSPAN33, COMMD6, MMP14, SLC10A6, DLX5, LIF, STARD4, PPP1R16B, DHCR7, LATS2, CDKN1A, PSAT1, APOF, ZNF536, CD38, NRROS, AP1AR, PARP14, PPIB, APOA4, SH2D2A, ROCK1, PAOX, LTBP1, DGAT2, NUDT5, JDP2, UPP1, CSK, IRF2BP2, ALPL, TEX19, CD8B, SAYSD1, LRRC61, APOD, FAM168B, KLF7, TPP1, SIRT1, ARHGEF10L, TACC3, TIAM1, SEMA4B, IL18RAP, FZD2, SEC23IP, TK1, PPFIBP2, GNB4, TLE4, CLK4, USP38, SOX4, LRCH3, GOT1L1, SCPEP1, HACD4, COX17, TMEM14A, ANKS1A, DNAAF4, BLOC1S6, DDX60, AKT1S1, GPR135, NELFCD, SNX9, KLHDC2, SESN1, SLC1A4, SORL1, CYB5D2, PRAG1, EPS8L3, ATIC, BMPR1A, FGD2, AGFG1, CSF1, ROPN1L, SMC1A, KHDRBS1, TMCC3, DMKN, B4GALT2, ALDH9A1, PIM2, GCAT, TSPAN11, DAGLB, SLC6A12, ZNF843, DNAJC4, RARRES2, TARBP2, SDF4, RBM34, MYL12B, ATP1A1, TRIP6, MPC2, SERPINB9, SPAG9, RFFL, LIG1, FUT9, DPP3, UNC119, ABCD3, FEZ2, DBNL, SPATA6, TXNDC2, MXD3, UBN2, ZBTB20, IPO4, BCOR, GOLGA3, PTPMT1, MAP4K4, SNTB1, CCDC22, PDK3, SHOC2, PAQR3, AHR, GAPDH, FAM111A, KCNJ15, DAP3, FNDC1, CHTF18, ZNF212, BAX, CLEC4A, SIRAL1, SAP30, EIF6, TIMELESS, SON, CYRIA, TIAL1, MAPK13, PIK3R5, WDR26, PYGB, MYO1F, TBK1, LTBP3, TXNRD3, SNRPE, PIK3IP1, MYO7A, RAB7B, ZBTB25, VAPA, KLHL25, ABCG2, SFXN5, NR4A3, CDC73, CREG1, MYO18A, TRPM5, CCNE2, LFNG, TTC9, SELENOK, FKBP2, TROAP, DCP1B, CIMIP6, APOBEC3G, PPP1R12B, EMP3, S100A6, ACP5, VSTM5, NFE2, PDE2A, TRMT10A, HOXB7, NSA2, COX11, CNN3, RSL24D1, SQOR, S100A11, TRMT44, IRS1, FANCG, RIDA, DDX47, PSMA3, EEF1A1, ARL6IP4, FBXW2, TP53I11, BOLA3, ABHD14A, ZFP36, TNFRSF25, ZNF787, DCTN6, ITPRIPL2, PRDX4, UBE2C, RAP2B, PFAS, KLHL27, FANCA, POU2AF1, SLC35B2, TWSG1, RPL23A, ECHDC2, CD302, SLC38A2, YPEL1, CD96, SRGN, TMEM41A, BTG4, WDR4, MINPP1, EXOSC5, KDM3A, COMTD1, GNS, MOGS, GFUS, TDRD7, PKIG, B4GALT1, SPP1, EIF4G2, IDH3A, VNN2, ADSL, NPC2, NBAS, ZSCAN5B, ANP32B, NARS1, TERF2, LPP, POLR2K, ZNF503, COPG1, KCNK6, PSMD12, WIZ, DLST, NDUFA1, ZHX3, PAICS, RWDD2A, TMEM63A, CDH1, PFKFB3, SMAD1, OVOL1, MATK, MPHOSPH9, RPA2, TINF2, PCDH19, NUMB, HS1BP3, MAF, NUDT4, RP2, THADA, LAMA2, CHEK2, UNC119B, LIMD1, CEP290, CHADL, MAL, SELENOH, TYW2, PFKP, ITGAM, LPXN, EMB, GGT5, NEK7, IL17RE, DNAJC5G, CAMK4, UBL3, CCDC80, PFN2, TAPBP, NARF, NASP, CUX1, PTTG1, FOSB, JAK2, MT2A, RLIM, NAP1L1, SLCO3A1, OXR1, EFCAB7, CENPO, EZH2, PML, OAS2, SNX10, UBL5, MPP1, DCAF11, DHRS7, GALNT11, HLA-DPB1, HBEGF, LAMC2, MED22, IL6R, CDHR4, SLC67A1, BMAL1, KLF12, OTULINL, OXSR1, ACP2, NEDD4, HAUS1, VPS29, NUDT19, UFSP2, HERC4, KRT6A, DLAT, RRAD, PRRC2C, TMEM270, SLC25A3, RHOD, PGLYRP1, THBS1, CAPN6, ADAMTS16, AICDA, TRAFD1, MATN4, PLEKHG7, SEMA4A, KMT5B, UNC45A, H1-2, CFH, TRANK1, THAP2, G6PD, TRPC4, RNASEH2A, ZFAND5, TAB2, NOP53, SHC1, SMARCD1, NDUFV3, FGA, CYP2B6, CREB3L2, KBTBD11, GPATCH2, CEBPA, BIRC3, RPGR, DENND5A, RAD51AP1, PABPC4, PRSS53, PLN, LTC4S, SLC8B1, PSTPIP1, ASB9, TBC1D1, GAL, POP4, VEGFA, ZUP1, WDR74, AIF1, TTYH2, SMC5, DYNLRB1, TRIR, GRAMD1B, CXorf38, HCN2, IVNS1ABP, AP4M1, SUB1, ARMCX4, SSC4D, EARS2, EDARADD, COPS5, NDST1, TUG1, GPR4, TNFRSF13C, SUCO, ADRA2B, FEN1, SUPT4H1, STX6, MTCL3, RBMX, ANKRD55, IFT25, MKKS, NAA10, UCK2, ID3, GTF2I, FBH1, DCTPP1, SERPINF1, PAPSS2, MECR, BCL9L, B4GALT3, ORC1, C3AR1, CST7, GPATCH8, PIP5K1A, LDHA, CLEC4E, ATRNL1, FLOT2, RAB24, ANKRD9, BTF3L4, ITPR2, UBE2Q2, AP2A2, RAD51B, MATN2, RGS13, C1orf198, PHTF2, KDM5B, GSTM1, USP3, TMC7, PCSK4, DERA, COPB1, N4BP1, PDAP1, RNF6, CDKN2B, ALDH3B1, STPG4, SBDS, TRAK1, DGKA, CES1, EIF2AK3, PIP4K2A, EME1, ISOC1, ARID5A, TOR1AIP1, PRC1, GCLM, EIF1AX, RNASEL, SH3BP5, WDR1, ENTPD1, AAMDC, CTDSPL2, ACAA2, PALM2AKAP2, FAM24A, PI4KA, CRYBB2, MITF
